Paper: PMC6021176
Gene lists read by software from the paper's tables and supplementary files (Rummagene). Names were converted to human gene symbols, whatever the organism studied; row order is not kept.

Column: v1.xml-Table_2-A_Genes_known_to_associate_with_T2D
Genes (9): PPARG JAZF1 ADCY5 WFS1 TCF7L2 IGF2BP2 FTO THADA CDKAL1

Column: v1.xml-Table_2-Unnamed_2
Genes (11): ZMIZ1 SLC30A8 ARAP1 CDKN2B HNF1B DGKB IDE KCNQ1 IGF2BP2 ANK1 PPARG

Column: v1.xml-Table_2-Unnamed_4
Genes (9): UBE2E2 KCNJ11 SUGP1 TLE1 ABCC8 COBLL1 PROX1 HHEX MTNR1B

Column: v1.xml-Table_3-A_Genes_known_to_associate_with_AD
Genes (8): BIN1 MS4A2 TOMM40 CR1 PICALM NECTIN2 CD2AP MARK4

Column: v1.xml-Table_3-Unnamed_2
Genes (11): ABCA7 CLU BCL3 APOC1 PVR CTNNA2 CD33 PTK2B SORL1 APOE FERMT2

Column: v1.xml-Table_3-Unnamed_4
Genes (7): SPON1 PDE7B GLIS3 ZCWPW1 SLC24A4 MTHFD1L GAB2
